Paper: PMC9183115
Gene lists read by software from the paper's tables and supplementary files (Rummagene). Names were converted to human gene symbols, whatever the organism studied; row order is not kept.

Column: nanomaterials-12-01942.nxml--Marker
Caption: CD4+ T cells was evaluated by labeling the above-treated cells with anti-CD4 AlexaFluor700 mAb (**Table 1**)  Detailed information about different T lymphocyte phenotypic markers used for the immunophenotypic studyCD3CD4Mouse anti-humanCD8CD68xfR5CCR7CD45ROCD69CCR5CD27CD2
Genes (8): CCR5, CCR7, CD2, CD27, CD4, CD68, CD69, CD8A
